Paper: PMC10111803
Source: Rummagene, which extracts columns of genes from supplementary tables. Genes are given as human symbols even where the study used another organism, and not in the table's order.

Column: 12864_2023_9300_MOESM5_ESM.xlsx-Sup_Tab5-Supplementary_Dataset_File_5_Annotated_transcripts_with_a_more_than_1_median_TPM_and_b_relative_contribution_to_gene_expression_greater_than_5
Caption: We established a threshold of **5**  Additional file 5: Supplementary Dataset File 5. Annotated transcripts with a) more than 1 median TPM and b) relative contribution to gene expression greater than 5%
Genes (205): ABCA4, ABHD12, ACBD5, ADAM9, ADGRA3, ADGRV1, ADIPOR1, AGBL5, AHI1, AHR, AIPL1, ARL2BP, ARL6, ARSG, ASRGL1, ATF6, BBIP1, BBS1, BBS10, BBS12, BBS2, BBS4, BBS5, BBS7, BBS9, BEST1, C1QTNF5, CABP4, CACNA1F, CACNA2D4, CC2D2A, CCT2, CDH23, CDH3, CDHR1, CEP164, CEP19, CEP250, CEP290, CERKL, CFAP410, CFAP418, CHM, CIB2, CLCC1, CLN3, CLRN1, CNGA1, CNGA3, CNGB1, CNGB3, CNNM4, CRB1, CRX, CSPP1, CTNNA1, CWC27, CYP4V2, DHX38, DRAM2, DYNC2H1, DYNC2I2, EFEMP1, ELOVL4, EMC1, ENSA, ESPN, EXOSC2, EYS, FAM161A, FLVCR1, GNAT1, GNAT2, GNB3, GNPTG, GPR179, GRK1, GRM6, GUCA1A, GUCA1B, GUCY2D, HARS1, HGSNAT, HK1, IDH3B, IFT140, IFT172, IFT27, IFT38, IFT81, IMPDH1, IMPG1, IMPG2, IQCB1, ITM2B, KCNJ13, KCNV2, KIAA1549, KIF3B, KIZ, KLHL7, LAMA1, LCA5, LRAT, LRIT3, LZTFL1, MAK, MAPKAPK3, MERTK, MFSD8, MKKS, MKS1, MVK, MYO7A, NDP, NEK2, NMNAT1, NPHP1, NPHP3, NPHP4, NR2E3, NRL, NRSN1, NYX, OFD1, OTX2, PANK2, PCARE, PCDH15, PCYT1A, PDE6A, PDE6B, PDE6C, PDE6G, PDE6H, PNPLA6, POC1B, POC5, POMGNT1, PPT1, PRCD, PRDM13, PROM1, PRPF3, PRPF31, PRPF4, PRPF6, PRPF8, PRPH2, RAB28, RAX2, RBP3, RBP4, RCBTB1, RD3, RDH10, RDH11, RDH12, RDH5, REEP6, RGR, RGS9, RGS9BP, RHO, RLBP1, ROM1, RP1, RP1L1, RP2, RP9, RPE65, RPGR, RPGRIP1, RPGRIP1L, RS1, SAG, SAMD11, SDCCAG8, SEMA4A, SLC24A1, SLC4A7, SLC7A14, SNRNP200, SPATA7, TIMP3, TMEM216, TOPORS, TRIM32, TRNT1, TRPM1, TTC8, TTLL5, TTPA, TUB, TULP1, UNC119, USH1C, USH1G, USH2A, WDPCP, WDR19, WHRN, ZNF408, ZNF423, ZNF513

Column: 12864_2023_9300_MOESM2_ESM.xlsx-Sup_Tab2-Supplementary_Dataset_File_2_List_of_all_IRD_transcripts_with_more_than_1_median_TPM
Caption: We focused our analysis on **2**  Additional file 2: Supplementary Dataset File 2. List of all IRD transcripts with more than 1 median TPM
Genes (215): ABCA4, ABHD12, ACBD5, ADAM9, ADGRA3, ADGRV1, ADIPOR1, AGBL5, AHI1, AHR, AIPL1, ALMS1, ARHGEF18, ARL2BP, ARL3, ARL6, ARSG, ASRGL1, ATF6, BBIP1, BBS1, BBS10, BBS12, BBS2, BBS4, BBS5, BBS7, BBS9, BEST1, C1QTNF5, CABP4, CACNA1F, CACNA2D4, CC2D2A, CCT2, CDH23, CDH3, CDHR1, CEP164, CEP19, CEP250, CEP290, CEP78, CERKL, CFAP410, CFAP418, CHM, CIB2, CLCC1, CLN3, CLRN1, CNGA1, CNGA3, CNGB1, CNGB3, CNNM4, CRB1, CRX, CSPP1, CTNNA1, CWC27, CYP4V2, DHX38, DRAM2, DYNC2H1, DYNC2I2, EFEMP1, ELOVL4, EMC1, ENSA, ESPN, EXOSC2, EYS, FAM161A, FLVCR1, GNAT1, GNAT2, GNB3, GNPTG, GPR179, GRK1, GRM6, GUCA1A, GUCA1B, GUCY2D, HARS1, HGSNAT, HK1, IDH3B, IFT140, IFT172, IFT27, IFT38, IFT81, IMPDH1, IMPG1, IMPG2, INPP5E, INVS, IQCB1, ITM2B, KCNJ13, KCNV2, KIAA1549, KIF3B, KIZ, KLHL7, LAMA1, LCA5, LRAT, LRIT3, LZTFL1, MAK, MAPKAPK3, MERTK, MFSD8, MKKS, MKS1, MVK, MYO7A, NDP, NEK2, NEUROD1, NMNAT1, NPHP1, NPHP3, NPHP4, NR2E3, NRL, NRSN1, NYX, OFD1, OTX2, PANK2, PCARE, PCDH15, PCYT1A, PDE6A, PDE6B, PDE6C, PDE6G, PDE6H, PITPNM3, PLA2G5, PNPLA6, POC1B, POC5, POMGNT1, PPT1, PRCD, PRDM13, PROM1, PROS1, PRPF3, PRPF31, PRPF4, PRPF6, PRPF8, PRPH2, RAB28, RAX2, RBP3, RBP4, RCBTB1, RD3, RDH10, RDH11, RDH12, RDH5, REEP6, RGR, RGS9, RGS9BP, RHO, RLBP1, ROM1, RP1, RP1L1, RP2, RP9, RPE65, RPGR, RPGRIP1, RPGRIP1L, RS1, SAG, SAMD11, SDCCAG8, SEMA4A, SLC24A1, SLC4A7, SLC7A14, SNRNP200, SPATA7, TIMP3, TMEM216, TOPORS, TRIM32, TRNT1, TRPM1, TTC8, TTLL5, TTPA, TUB, TULP1, UNC119, USH1C, USH1G, USH2A, WDPCP, WDR19, WHRN, ZNF408, ZNF423, ZNF513

Column: 12864_2023_9300_MOESM1_ESM.xlsx-Sup_Tab1-Supplementary_Dataset_File_1_List_of_the_IRD_genes_analyzed_in_this_study; 12864_2023_9300_MOESM3_ESM.xlsx-Sup_Tab3-Supplementary_Dataset_File_3_Summary_of_transcripts_identified_for_each_IRD_gene
Caption: We focused our analysis on 2**1**  Additional file 1: Supplementary Dataset File 1. List of the IRD genes analyzed in this study
Genes (218): ABCA4, ABHD12, ACBD5, ADAM9, ADGRA3, ADGRV1, ADIPOR1, AGBL5, AHI1, AHR, AIPL1, ALMS1, ARHGEF18, ARL2BP, ARL3, ARL6, ARSG, ASRGL1, ATF6, BBIP1, BBS1, BBS10, BBS12, BBS2, BBS4, BBS5, BBS7, BBS9, BEST1, C1QTNF5, CABP4, CACNA1F, CACNA2D4, CC2D2A, CCT2, CDH23, CDH3, CDHR1, CEP164, CEP19, CEP250, CEP290, CEP78, CERKL, CFAP410, CFAP418, CHM, CIB2, CLCC1, CLN3, CLRN1, CNGA1, CNGA3, CNGB1, CNGB3, CNNM4, CRB1, CRX, CSPP1, CTNNA1, CWC27, CYP4V2, DHX38, DRAM2, DTHD1, DYNC2H1, DYNC2I2, EFEMP1, ELOVL4, EMC1, ENSA, ESPN, EXOSC2, EYS, FAM161A, FLVCR1, GDF6, GNAT1, GNAT2, GNB3, GNPTG, GPR179, GRK1, GRM6, GUCA1A, GUCA1B, GUCY2D, HARS1, HGSNAT, HK1, IDH3B, IFT140, IFT172, IFT27, IFT38, IFT81, IMPDH1, IMPG1, IMPG2, INPP5E, INVS, IQCB1, ITM2B, KCNJ13, KCNV2, KIAA1549, KIF3B, KIZ, KLHL7, LAMA1, LCA5, LRAT, LRIT3, LZTFL1, MAK, MAPKAPK3, MERTK, MFSD8, MKKS, MKS1, MVK, MYO7A, NDP, NEK2, NEUROD1, NMNAT1, NPHP1, NPHP3, NPHP4, NR2E3, NRL, NRSN1, NYX, OFD1, OTX2, PANK2, PCARE, PCDH15, PCYT1A, PDE6A, PDE6B, PDE6C, PDE6G, PDE6H, PITPNM3, PLA2G5, PNPLA6, POC1B, POC5, POMGNT1, PPT1, PRCD, PRDM13, PROM1, PROS1, PRPF3, PRPF31, PRPF4, PRPF6, PRPF8, PRPH2, RAB28, RAX2, RBP3, RBP4, RCBTB1, RD3, RDH10, RDH11, RDH12, RDH5, REEP6, RGR, RGS9, RGS9BP, RHO, RLBP1, ROM1, RP1, RP1L1, RP2, RP9, RPE65, RPGR, RPGRIP1, RPGRIP1L, RS1, SAG, SAMD11, SDCCAG8, SEMA4A, SLC24A1, SLC4A7, SLC7A14, SNRNP200, SPATA7, SPP2, TIMP3, TMEM216, TOPORS, TRIM32, TRNT1, TRPM1, TTC8, TTLL5, TTPA, TUB, TULP1, UNC119, USH1C, USH1G, USH2A, WDPCP, WDR19, WHRN, ZNF408, ZNF423, ZNF513

Column: 12864_2023_Article_9300.nxml--Gene
Caption: the newly identified transcripts, we searched for Open Reading Frames (ORF) spanning at least **2**  List of novel ORFs predicted from novel HEITs that significantly alter the corresponding annotated ORFATF6BBS1CERKLKCNV2LRATPRCDRBP3RBP4CNGA3CWC27KIAA1549MAKPDE6CPRDM13RGRUNC119ZNF408ZNF423
Genes (18): ATF6, BBS1, CERKL, CNGA3, CWC27, KCNV2, KIAA1549, LRAT, MAK, PDE6C, PRCD, PRDM13, RBP3, RBP4, RGR, UNC119, ZNF408, ZNF423
